Source: Rummagene, which extracts columns of genes from supplementary tables. Genes are given as human symbols even where the study used another organism, and not in the table's order.

Genes (18): IL10, CCL1, CXCL1, CXCL12, CXCL11, CCL7, IL6, CCL4, CCL17, CXCL16, CCL19, IL2, CXCL10, CCL3, IL4, CCL20, CCL22, CCL2
Column: ijms-27-00359.nxml-Table_1-Analyte

Paper: PMC12785914
